Paper: PMC2853717
Source: Rummagene, which extracts columns of genes from supplementary tables. Genes are given as human symbols even where the study used another organism, and not in the table's order.

Column: v1.xml-Table_2-Gene
Genes (16): ANO9 ATP2B2 CACNA2D3 CLCA4 CRHR1 KIF11 MPPED1 NEO1 NLGN1 PTPRR RAP2A RUNX3 SLC24A3 SNCA SNTG2 ZNF385B

Column: v1.xml-Table_3-Gene
Genes (8): DGKQ GFPT2 MAPT NPAS3 PLEKHM1 SNCA SPPL2C TAS1R2

Column: v1.xml-Table_4-Gene
Genes (7): KSR2 MMP16 NPAS3 NXPE1 RORA TAS1R2 WIPF1

Column: v1.xml-Table_5-Gene
Genes (10): APOE CYP2D6 ELAVL4 GBA1 LRRK2 MAOB MAPT PINK1 SNCA USP24
